Paper: PMC8560559
Gene lists read by software from the paper's tables and supplementary files (Rummagene). Names were converted to human gene symbols, whatever the organism studied; row order is not kept.

Column: v1.xml-Table_1-Antibody
Genes (6): IMPDH1 CTPS1 CTPS2 DNMBP IMPDH2 TUBB3
